Source: Rummagene, which extracts columns of genes from supplementary tables. Genes are given as human symbols even where the study used another organism, and not in the table's order.

Genes (5): LEPR, RETN, HNF1A, IL10, TNF
Column: peerj-04-2090-s001.docx-0-Gene_Name
Caption: call rate for each of the 6 SNPs was comprised between 94.6 and 100% (**Table S1**)  Supplemental Information  Click here for additional data file

Paper: PMC4924140
